Paper: PMC11418141
Source: Rummagene, which extracts columns of genes from supplementary tables. Genes are given as human symbols even where the study used another organism, and not in the table's order.

Column: main.nxml-Table_1-Gene_affected_cell_type
Genes (19): ABCD1, ARSA, ASPA, CSF1R, CYP27A1, DARS1, DARS2, GALC, GAN, GFAP, GJA1, GJB1, GJC2, GLB1, HTRA1, HYCC1, NOTCH3, PLP1, TUBB4A
